Paper: PMC11347378 (part 1 of 3)
Gene lists read by software from the paper's tables and supplementary files (Rummagene). Names were converted to human gene symbols, whatever the organism studied; row order is not kept.

Column: 41375_2024_2357_MOESM4_ESM.xlsx-Fig_7A_S8A_targets_ChIPatlas-Gene_lists_of_predicted_bound_genes_from_the_ChIP_atlas
Genes (1391): ZFYVE27, SLBP, CDC25C, INTS7, H2BC15, ZNFX1, SIVA1, SRGAP2, AIMP2, MAPDA, MAD1L1, CCHCR1, E2F6, STMN1, DYRK3, RO60, ANKRD37, GTF2H1, STAT1, FCHSD2, NUDT1, GATAD2A, PDZD11, SMIM13, NSUN5, CEP76, CCDC107, TRIM37, CENPI, RAD18, DCTN5, UBAP2, THAP5, PMS2, NPAS4, RAC3, GET4, TFDP1, CDC23, TUBGCP3, CYCS, SNRPD1, FNBP4, TTC9C, MED21, RPS29, COA3, GLO1, C5orf34, RPS11, EIF3B, CNPY3, MOSPD2, UMAD1, CMC2, TTF2, KAZALD1, PSMC3, POU2F1, CREBZF, CIP2A, PPIA, TACC3, H3C2, ZNF688, UHRF1, ALDH6A1, ADAT1, RRM2, MYBL1, DDAH2, ADAT3, MCM5, SPC24, RBM15, CCNG2, FAM76B, TRPM7, ATP5MC1, PHF3, TBC1D31, TIAL1, C21orf58, FAM111B, CNTLN, PM20D2, PPP1R35, FUNDC2, COP1, HNRNPF, KPNB1, KLF11, NUP210, GON7, HADH, TBX10, CSTF3, TEX14, CENPP, TMEM230, H3C12, MRPS16, IPO7, PINLYP, NUP153, LRRCC1, ZFYVE21, WDR62, SIK2, LRRC8A, HAT1, C2orf69, H2BC11, PAFAH1B3, SAYSD1, CC2D1A, SCAF1, PAQR7, SS18L2, GPR137C, BAZ1B, E2F2, DHTKD1, UBTF, AP4B1, PRR11, MSH2, FLAD1, MCM4, RACGAP1, SUPT5H, SCAMP4, LY6G5B, NUP37, ESCO2, APLF, EMSY, NABP2, RHEB, AHCTF1, LSM14B, LRR1, RAD9B, HNRNPUL1, CTPS1, ENOPH1, GINS2, PA2G4, GPR19, LRRC49, DPYSL2, AKAP10, C10orf88, HNRNPH1, PSMG2, GMPR2, FOXN2, MTHFD2, RPS13, HEMK2, MMS22L, ZMAT1, NHLRC2, SELENOH, KDM3A, POT1, ALYREF, MVP, CTSH, H2AC16, KIAA1143, AEN, KIF5C, KNTC1, FBXO48, OTULIN, UBE2D3, SLC16A1, ADCK5, PSMD7, VCP, NAGK, PIM1, DEPDC1B, UBE3C, E2F8, ANLN, CENPH, EBNA1BP2, DYM, RNASEH2A, TRMT2A, XRCC5, POGLUT3, BLM, RAD52, ACTMAP, CALU, TMEM18, KRI1, UBE3D, LMF2, H3C1, YME1L1, KREMEN2, GCFC2, RHNO1, MRPL18, FBXO15, IQCB1, WARS2, ABCB6, SLC9A5, NEDD8, SBNO1, RPS20, RAB11A, CATSPERE, LRRC45, SKA2, ZNF644, UBE2S, TSSK4, AGPS, MARCHF3, E2F3, LNPK, RER1, LZTR1, UTP11, MTRFR, CBX5, GINS3, SP4, LRTOMT, BUB1, APOBEC3B, MEX3D, MATCAP2, CLIC1, GEN1, LARP7, RIC8B, HNRNPA1, P4HB, FAM234A, HDGF, MLH1, CCM2, RRAS, DCPH1, SUMO2, PPP4R3A, FRG1, H4C1, SNRPA, TFRC, APEX1, CIAO2A, CHRNB2, FHOD1, PRMT3, MIS18BP1, PNPO, MEF2D, MRM2, H3C3, RDM1, DDX39B, PARPBP, CHTOP, TMPO, RTL10, ERP29, ATIC, BUB3, ANAPC11, GAMT, PI4KA, SFN, CATSPERH, H4C3, ADSS2, NFATC2IP, NUMA1, MAP3K7, TUBB, MORN1, ATP9B, MRPL27, SLX1A, FHL3, CPNE3, RUMY1, RMND1, CEP135, HMGN2, FNDC8, TNKS2, CEP131, CLN6, TGOLN2, AP4M1, CDKN3, RECQL, ZFP36, RUMY3, PALB2, PHACTR4, KIF14, HROB, RNASEH1, MZT2B, WDR36, RAD51, RAD54L, PTMA, C9orf40, HAUS4, SUGP2, FANCI, NMBR, H4C11, SCAF4, NUPR2, EIF4EBP2, DDX20, RRP1B, DDX11, ZNF358, CHEK1, DYNLT2B, PTP4A2, VPS29, ERLIN1, PGAP2, DUX4, NDC80, ZNF341, CDIP1, ATP6V1G2, SLC25A40, NEIL3, ESPL1, FUS, GTSE1, PSMA1, LRBA, CFAP20, ZDHHC12, H4C13, FIZ1, NCOA5, LRRC14, LUC7L2, CLSPN, HAUS3, NUP107, BTG3, ABHD17A, XRCC2, LOC112694756, ZFR, MEX3C, TMEM139, FOXM1, CA11, MLLT11, SRBD1, CDCA4, MRPL55, TK2, SNAP29, COX18, CIMAP1D, RIF1, EIF3D, LUC7L, PRMT7, POLQ, TMEM268, PDIA4, CEP68, FANCA, APAF1, ANO8, NCAPD2, CARD9, PPP1R12B, CYB5R5, TPM3, H2AC18, CDCA8, APRT, USP14, KCNH4, ITGB3BP, LAMTOR1, EXD1, GGH, MYO9B, POC1A, TFAP4, DEK, DNALI1, HMOX2, TICRR, MIS12, EAF2, ICMT, CSE1L, CKS2, AK2, NUDT15, STT3A, MMUT, PBX3, TPRA1, ADAM15, CDKN2C, SNRPC, ICE2, XRCC1, TMEM109, PRKCSH, PRELID1, HSPA1B, NUCB1, FAM111A, ANKRD36B, MCM3, CUTA, ZBTB35, DONSON, WEE1, YPEL1, ARHGAP11A, JPT2, HDAC4, NR1H2, PABIR3, HNRNPA0, LRRC10B, ZNF292, DNAJC9, H2AC7, PXMP2, DNMT1, BANP, MICU1, MTHFD1, SNIP1, ARHGAP19, SRRT, RBBP4, CEP350, H2BC17, POLR3K, RPL31, EFCAB7, DUT, ILF3, APOM, RAB8A, ATAD3B, MRPL51, CDC25A, SLC33A2, S100A1, LMNB1, CDC6, DUSP15, PROSER1, POLR2M, PARP2, TMEM129, SNX1, TMEM245, CCDC126, EIF2S2, PIAS1, MRE11, CDNF, MYO7B, ECT2, ANKRD36C, AGGF1, PKNOX1, NOC3L, UBE2M, ODAD3, PRKDC, PPIH, BOLA2B, AIF1, RIBC2, ARHGEF39, HSPA14, TPD52L2, PRRT2, POLH, ERVH48-1, LIN52, TXNRD1, ZNRF2, TEDC2, FBF1, EIF2B3, CENPM, MRPL57, NCAPH2, ZNF280D, TCP1, TRA2B, C19orf73, EZH2, ATN1, PARP16, RPS16, CTCF, C1orf74, TNKS, FERRY3, HES3, H2AC11, TMEM116, H2AZ1, ELP6, SMARCD2, VDAC3, RANBP3, PLEKHG2, MSH5, ARFGAP3, TOPBP1, TRMT6, TIMELESS, TRIM33, PTGES3, SKA1, CCDC83, LBR, CEP55, SLX1B, H2AX, FGF14, RFC4, CCNB1, KIF23, CDKN2D, RFX1, SPAG5, NOP14, DNAJC11, FZD5, POLD3, MYBL2, RNF227, STK25, SASS6, UBR7, CDK5RAP3, CIT, SPDL1, HPS5, CALR, ITPRIPL1, CISD2, NUP133, SRSF2, PPM1D, CCDC34, AUNIP, BRIP1, NEDD8-MDP1, VRK3, RFC1, SNRPB, GNB4, H2BC13, KNL1, UNK, HDAC2, RMI2, SGO2, PAXBP1, SRGAP2C, ASF1B, DERL3, BRD9, RAB5IF, RNF168, NUDT2, ARHGDIA, SHCBP1, CCDC167, ATL3, IBA57, RNF121, PRC1, UCHL5, FOXK1, NAB2, GINS1, CD320, SEC14L1, RHEBL1, SGTA, CCDC116, FANCB, NEMP1, STK4, CKAP5, PLK1, EFCAB13, VPS26B, SERBP1, SLC7A6OS, FAM110A, DPAGT1, HSPA9, KIF11, PCNA, SEC22C, EXO1, OARD1, SUZ12, ANAPC15, TCOF1, CBX8, ZNF214, ANP32E, HAUS5, DYNC2I2, TPX2, YEATS4, CENPQ, POU5F1, MZT1, CLK2, EBAG9, RFC2, THEM6, CENPL, PIP4P1, MAZ, DZIP3, RNPS1, H3C10, RMDN3, ERGIC3, MCM10, SFT2D2, PHTF2, FANCL, H2AZ2, ABCA7, METTL2B, KIFC1, NMRAL1, RANBP1, CKLF, PTPRS, KIF2C, RECQL4, ZNF785, IL4I1, C5orf24, SPOP, PPID, F8, TYMS, RFC5, BOLA2-SMG1P6, CYB561A3, SF3A2, KIF18A, FMR1, NOP58, TAOK2, C6orf47, OXSR1, CCNL1, SRSF1, RAD51AP1, HLTF, H2AC13, TCERG1, POLE2, TM9SF1, RHBDD2, MAGOHB, TINF2, KIF2A, RETREG3, MTG1, RFWD3, C18orf54, LMNB2, CCDC171, RNF130, CTF1, TROAP, MRPL37, DIP2A, OBI1, ELF2, C12orf57, TCF19, SMC1A, DHX40, ZNF687, MGME1, TXLNA, THAP11, KYAT1, WDR53, H1-1, CEP89, MIP, H4C14, UCP2, H3C14, SLC3A2, XPO1, BRD2, PHF1, CTDSPL2, TASOR, EXOSC9, CD2BP2, SCAPER, H1-6, NSD2, NPM1, EZH1, TERF1, RIBC1, GPSM1, TOE1, PIK3R3, XPO5, UFD1, XKR9, S100A13, GCHFR, NOLC1, THAP7, BORA, HSP90B1, C19orf25, GGT6, LTN1, SAC3D1, GMNN, COPS3, PAQR4, CDK5RAP2, FANCG, COMMD4, BRICD5, L3MBTL2, DNAJB9, TRIM59, DCLRE1A, MRPL17, RBM14, LCMT2, MFAP1, CNOT1, FAF1, DSCC1, ABHD5, DBP, MTFR2, CFAP57, TIPIN, HNRNPA3, POLE, UBE2V2, TEX10, DEPDC1, KIF20A, CCDC15, RCOR3, LAGE3, NAT14, MXD3, TSN, CDCA5, PPWD1, THAP8, POLD1, FBXO45, GLE1, SRRM1, KAT5, KHSRP, HINT3, SECISBP2, HCRT, ANKRD49, DDIAS, SLC25A17, CENPN, INCENP, FBXO4, IPO4, NUCKS1, GTPBP3, UBE2T, CDIN1, NANP, POLE4, RAD51D, RAD54B, SAFB2, ZCCHC7, ZSWIM9, CRIP1, DOP1A, PHETA2, ERI1, CMPK2, PMVK, TONSL, CNTD1, ING3, NCAPH, TBC1D5, TUBA1B, CHAMP1, TOP2A, SMC1B, RAB24, TRIP13, RBM14-RBM4, RAMAC, ALG10, RNF41, RCCD1, HAUS2, RGL1, PC, AATF, MCMBP, TK1, H4C12, KIF4A, KLHDC1, ZBTB14, SNRPD2, TTK, H4C15, CRLF3, PRRC2A, H4C4, MCM2, AURKB, SMC3, PTPN6, HMGA1, HSF2BP, BAHCC1, ADK, CENPF, ATAD2, HSCB, FANCD2, SHC1, CENPW, DDX50, STIL, NUP85, PODXL2, TSPAN31, SMIM14, TRIP6, METTL2A, HNRNPUL2, KIAA1586, UQCC2, CEP295, ATF2, PSMC3IP, NLRP14, NOL8, METTL18, SLC39A5, INSIG1, TATDN2, MAP4K1, ARPP19, TOMM5, SMARCA4, QPCTL, TIMM21, UGGT2, SINHCAF, CENPS, TMED5, SH3GL1, KIAA0825, PRIM2, WDHD1, H3-3B, ING5, GGCT, TMEM126B, MPND, MFSD11, MEIG1, MAD2L1, LRRC57, FOXRED2, GDI2, TMEM60, DLG2, MZT2A, MCM8, HNRNPA2B1, POLA1, GINS4, H2BC14, CORO1A, MCM6, FMNL3, USP4, NUF2, PBX2, PCLAF, RMDN1, POLA2, SRSF10, ASXL2, RUMY2, ETFBKMT, PRCP, H4C2, UBL4A, C5, RARS2, RPS5, NUP205, RAD23A, GORASP2, RTTN, MAP2K7, CKS1B, CSNK2B, DHDDS, IER5, H2BC6, CHAF1B, YTHDF1, SOCS4, MLST8, SFR1, H2BC12, CDT1, DARS2, BRIX1, CHP1, FIGNL1, KIF18B, KRR1, ESYT1, SPRYD4, LEMD3, CFDP1, ORC3, ZFPL1, DCK, UGGT1, VRK1, ZWINT, GALK2, CEP63, TADA1, PGRMC2, ZCWPW1, ASPM, EMILIN1, IFT80, HLCS, ZNF219, H3C4, PRPF19, MPC1, ING4, INKA2, TXNDC16, ATAD5, KIF22, UBE2Q1, DAZAP1, ELK1, HMBS, NUP214, KHK, SMPD4, DERL2, MNS1, STAG1, DTL, BRCA1, NCAPD3, ARHGAP11A-SCG5, RUMY4, MSH6, THAP10, LIN9, NAGA, ARID3B, LMBRD2, CDC20, HJURP, SMC4, THOP1, EIF3K, CACYBP, SGO1, ROM1, GTPBP6, NADK2, WDR76, FAM174C, KHDRBS1, CENPO, RAB33B, ORC1, ANO10, PPIG, BUB1B, H4C9, SOX15, GRK4, H3C15, DNAJB14, HIRIP3, TM7SF3, SNRNP25, LAMP1, H3C11, ALG8, LRRC24, CENPS-CORT, SPEN, ATP2A1, NAP1L4, HNRNPK, GPR180, MCOLN1, E2F7, MND1, GPSM3, TRMT61B, CCAR1, H2AC14, ZNF524, ZNF473, CASP8AP2, MGA, PIH1D1, FIRRM, AGBL3, H2AC17, CCNA2, AKAP11, CEP120, CDC16, ASH2L, SULT1A4, SLF2, SYNGR4, ZBED8, CNTRL, CKAP2L, OIP5, SAFB, STARD6, RRM1, DIMT1, CMSS1, UTS2R, SELENOV, PURB, NASP, NFKBIL1, CRKL, CDK1, CCDC66, ZC3H10, ZNF367, IGF2BP3, REXO5, SKA3, HASPIN, NET1, ZNF865, NUSAP1, MELK, SIN3A, FAAP24, DHRS4L2, ING2, TUBG1, TBC1D15, CEP128, AHI1, SKP2, SARNP, CIPC, CHMP2A, CEP78, GABPB2, GMCL1, AZIN1, TGDS, PPP2R3B, ACAD9, DMTF1, ZBED11, GNB1L, ARMC6, PAGR1, TSLIG1, MUTYH, HNRNPDL, TOMM34, PPP4R3B, KIF15, RPA1, CEP152, CDK4, TRIP4, CA9, GTPBP2, SHQ1, CCDC18, AIRIM, DIABLO, SAR1B, USP37, PBK, RPL13A, HMX2, H2AC15, MEPCE, ZNF628, TMEM258, CDC45, E4F1, PRPF38A, SLC37A4, RNASEH2C, ZNF184, ORMDL2, HAUS6, ARRDC5, DIAPH3, MCM7, EML3, EVI5, POLN, CNOT9, INIP, NHLRC3, BIRC5, TEDC1, MPDU1, EDC3, ATF5, BOLA2, MTF2, FAM53C, ABHD16B, IKZF3, PHF20, RABGEF1, TMEM253, CEP57, SLC7A5, SRSF4, NFYA, CHAF1A, TMEM138, RBL1, CHCHD2, SMYD4, RALGAPA2, EME1, CD68, SRGAP2B, IPO11, IKBIP, SUV39H2, WDR70, LSM4, HNRNPAB, SMC6, COX8A, YWHAQ, VAPB, TRAIP, RAB4A, ZNHIT3, RAD51C, FDXR, SNX5, GPANK1, CHCHD3, MARCHF9, TTI1, MIS18A, FANCC, RMI1, OPA1, HELLS, CENPX, B3GAT3, DCLRE1C, PPFIA3, FAM24B, PCNT, ZPBP2, CEP192, HAUS8, BRD8, SEH1L, SULT1A3, SUCLG1, STAP2, METTL4, AGFG2, KHDC1, ZNF451, ELOVL1, SCLT1, POP7, PTBP1, DCAF6, NUP62, ERI2, DHRS4, N4BP2, LACTB2, H2AC19, CENPA, CHERP, UBR4, PNP, RFC3, CDC5L, CCDC150, HMGB2, SPC25, RBSN, BCL7C, ALKBH2, AIP, OSGEP, LIM2, ANKRD36, ARHGAP33, FEN1, TUBAL3, RTKN2, NUP155, CEP85, CIRBP, CDCA7L, PUM2, FANCE, USP32, ZGRF1, PRDX2, KEAP1, RPGRIP1, HMGB1, CKLF-CMTM1, KMT2D, NCAPG, SAE1, RAD21, MPC2, SYCE2, DLGAP5, SHMT1, RCC1, MADCAM1, SUMO1, CDCA7, IPO9, FAM76A, DGCR8, DLGAP4, UNG, MAD2L1BP, DHX15, PTRHD1, MDN1, CDC7, ZAR1L, SLC25A36, SEC24A, MAMSTR, C4orf33, H1-5, PEX19, MYC, IQGAP3, RPRD1B, TTC33, STRADA, ALDH16A1, CSTF2T, XRCC3, CBX3, CHEK2, DBF4, SETD5, PLEKHJ1, SMDT1, NEK2, DNA2, MSH3, SAXO6, SIRT1, ZNF684, SLF1, H2AC12, KATNA1, PRIM1, WNK1, EPM2AIP1, PABIR2, THOC2, ANAPC13, RAB41, MKI67, USP48, BRCA2, SMC2, HCN3, H2AC4, PNPLA8, TTC24, MESP2, CASP2, ABCA3, METTL15, NFATC3, ARPC5, PRR19, TTC21B, CDS2, GBA1, PGP, FBXL20, DLL3, ENO1, FAM161A, E2F1, VTA1, DSN1, DHFR, PDS5A, HNRNPL, IWS1, RPA2, FBXO5, SYNGAP1, PLK4, VPS35, TULP2, DCLRE1B, SP3, TMED1, CENPK, GOLT1B, RTN3, ADNP, KIF24, TF, LIG1, BRME1, VPS26C, RIOK2, LRP2BP, FCGR1A

Column: 41375_2024_2357_MOESM4_ESM.xlsx-Fig_7A_S8A_targets_ChIPatlas-Unnamed_2
Genes (1306): ORMDL2, SMC2, CCDC51, FHIT, ACTMAP, LMNB2, FBXO15, FANCB, DNAJC9, DBF4B, NUP107, VPS36, HMGB2, CDKN3, EDC3, FANCG, UBAP2, CEP128, PPFIA3, WDHD1, ARHGAP19, IFT80, MXD3, AURKB, CENPI, GID8, IWS1, NUP133, XRCC4, AUNIP, VCP, PLK1, ZNF268, SAC3D1, CDC26, IPMK, FBXO45, SPC25, AAAS, WDR53, UBE2S, TUBGCP5, FAM111A, FBXO43, EMSY, FAF1, KRI1, CIT, TPRN, NUP35, ESCO2, CIP2A, AGFG2, OARD1, NUP214, RMI2, GTPBP1, NLRP14, CEP152, BUB1, MLLT11, HMBS, NUMA1, JOSD1, CENPH, MARCHF3, H4C7, MFSD11, ATP5MC1, PRELID1, ORC1, DDX20, MOSPD2, UBP1, FANCA, RPL27, ADSS2, LENG1, SFN, MADCAM1, CENPM, FAM161A, PIF1, HAUS8, TOP2A, PTTG1, WRN, YWHAQ, PARPBP, FIGNL1, TTC24, RPP14, H4C5, EXOSC9, PTPN21, CCT7, C2orf69, NUP155, ARHGAP11A, PLGRKT, TNKS, NPAT, NUP88, S100A13, GPN3, ZBED8, CDT1, TSLIG1, NEK2, METTL3, SOX15, CNOT8, KIF18B, LLPH, CKLF, TIMM10, VPS29, HAUS4, DUT, ADAT1, SNRNP25, H3C11, TBC1D15, OSTC, QTRT1, XRCC5, RPRD2, DDIAS, PGRMC2, H3C3, DEPDC1B, E2F1, MND1, HELLS, MEIG1, H1-2, FAAP24, HR, DLG2, MAP3K7, SH3GL1, XPC, WBP11, RRM2, MTF2, CIMIP5, KIFC1, LEMD3, SASS6, R3HDM1, VPS26C, MAP1A, H1-5, MTFR2, ZNF300, CSE1L, BRICD5, HSPBAP1, ZAR1L, MVK, CCDC171, HSP90B1, PPIL4, KIF4A, ICA1L, ZNF680, TF, H2AC19, ANP32E, PDIA4, PPP1R12B, LRTOMT, NUDCD1, ZWILCH, INKA2, BIRC5, ALKBH2, KIF23, MPC1, NHLRC3, DOP1A, SFPQ, RASSF1, CRYBG1, ZNF107, CGGBP1, PTBP1, DNA2, RAB1A, SUZ12, STK3, RB1, H3C15, INTS5, KNSTRN, KMT5C, MCM10, SDHAF1, SLC39A5, TIAL1, TMEM126B, WNK1, RNF26, PIGN, ABCB10, SLF1, RAD23A, CHAMP1, ZNF644, PTMA, VPS26B, PAN2, MRPS11, ERCC6L, PCMT1, CSNK2B, RDM1, CASP8AP2, PRMT7, XPO1, MIS12, BRD9, IFI27L1, CKLF-CMTM1, TAF5, CDCA4, AGPAT5, PRPSAP1, GEMIN4, RUMY4, THOC3, PPIH, FEN1, H2AC16, FNTB, XRCC1, SHC1, GTSE1, E2F7, STAT1, KIF2C, EEF1B2, KLF9, TPD52L2, COMMD4, DARS2, MZT2B, ATP5MF, MLLT6, H2AC13, FAM216A, MRPS16, ABHD16B, LSM8, RCCD1, HNRNPA3, ANO8, CCM2, SPC24, PEX3, CSTF3, MALT1, SMC6, GPSM2, ZNF473, CORO7, NANP, SRBD1, H4C12, CDK19, KAT5, PIMREG, FAXDC2, FDXR, IPO11, SART3, KLRG1, CYCS, PIAS1, PRPF4, DYNC2I2, ITGA7, LIN37, HEATR1, COX8A, ZNF331, H1-3, NUCKS1, DPAGT1, ZNF101, PARP2, RFC5, CISD1, CTXND2, SMC1A, SLC49A4, ISCU, MRPL18, TPRKB, C4orf46, CDCA8, SUMO1, ATAD2, CDKAL1, TMEM18, EME1, BOLA2-SMG1P6, RAD9A, DERL2, FHOD1, BORA, GPR137C, SLU7, PROSER3, NFYA, RPA2, HMMR, UQCC2, PTRHD1, CR1L, ESYT1, ZMYND10, CHTF18, PTCH1, ZNF180, AK2, KREMEN2, PRIM2, RNASEH2C, BRCA2, KNTC1, CCDC15, GCHFR, PLEKHJ1, CLSPN, MYBL1, FAM24B, NR1H2, TIPIN, CALR, SNAPC5, AP4B1, NCAPH2, RAB11FIP5, CREBZF, DDX21, E2F3, MRPL27, TRIP4, COQ2, SNRPB, PALB2, ODF2, AKIRIN2, SLC7A6OS, ZFPL1, FKBP3, H4C15, H4C4, HNRNPAB, KHSRP, CEP76, EMILIN1, AFG2A, CEP89, RFC1, SHCBP1, KIAA1586, HROB, ZNF714, CEP72, WDR70, POP7, ZNF682, CENPA, MYEF2, RBM15, TMED5, TIMELESS, NABP2, RFC3, FAM53C, RRM1, TMA7, MYO7B, H4C2, BAHCC1, TRIM33, PRR11, DDX39A, DIAPH3, THAP8, CENPF, ATM, KIF11, CDKN2C, CHEK2, DEPDC1, GTF3C2, GANAB, TRMT2A, KIF18A, RPS13, RANBP1, DNAJB14, H4C11, SOCS4, MIP, SUV39H1, DLGAP5, PIH1D1, RAB41, CCDC28A, PDZD11, CBX5, PROSER1, H2BC12, AKAP11, HSPB6, EBP, LAMTOR1, NUDT1, MYO9B, MKI67, CHTOP, ZNF367, PRPF38A, CNTLN, SNRPD2, ALG5, TTK, MCM7, CEP131, TRIQK, LSM5, NUDCD2, ZNF766, CENPK, TYMS, MSH6, RBMX, MRPL46, CDCA5, ZNF687, RAC3, MZT1, TPX2, TTI1, PPP1CA, SART1, TXNDC16, RNASEH2A, MTBP, CCDC150, WDR76, HSPA14, MCOLN1, ARL6IP6, KIFBP, SCML1, LTN1, HMGB1, NAP1L4, HCN3, ZNF688, U2SURP, ZNF823, CHCHD2, NUDT6, H2BC7, LRR1, SYCE2, ACD, PNPLA8, PRDX2, ANLN, OSR2, MAD1L1, NASP, DOHH, DBF4, BRME1, LRRCC1, CIMAP1D, SERBP1, MYBL2, ATAD5, RCBTB2, UBL7, HAUS5, RAD54L, DCLRE1C, ALDH6A1, TOPBP1, KIF20A, C15orf62, ZNF273, H2BC10, NUP85, POLE, SRSF10, SLX1B, SKA2, SRGAP2, RAD51AP1, H2AX, H3C10, CDCA7, PLK4, FOXN2, UMAD1, LIM2, CKAP2, SHMT1, GAS2L3, ZNF799, PC, FAM110A, PRCP, C18orf54, FANCL, HAUS7, MSH3, LMBRD2, CKS1B, AP2S1, MAMSTR, H2AC11, NUDT2, WDR62, LRG1, ZNF724, IFT74, H2AC17, NHLRC2, MED30, RPRD1B, KRR1, PTPDC1, GTPBP3, BOLA2B, BRD8, TMEM203, MLST8, AARS1, ZNF584, ANKS1A, ERI1, ANAPC11, ELOVL1, STRADA, TRIP13, DTL, POLE2, NUF2, GMNN, FZR1, ZFYVE21, DHRS7B, PARD6A, RELCH, CEP135, CCNA2, ATRIP, ATP13A1, MTAP, ARID1A, GEN1, LIG1, ZNF451, KCTD9, FOXM1, ZWINT, EMC4, CCDC146, CDC45, ARHGAP11A-SCG5, STMN3, CWC27, MMUT, ALG8, UBB, NOM1, ASF1B, CDC23, METTL2B, SLC3A2, MYC, ZNF850, ARID3B, TUBB, NCAPD3, HSCB, C4orf33, ALAD, ING5, FOXN4, C3orf38, TMEM167A, GMPPB, EZH2, DSN1, H2AZ2, PDS5A, ZC3H10, ASPM, TK2, DBR1, SARNP, RECQL, CENPS-CORT, KIF15, AMIGO3, OLFML2B, POC5, ZNF92, FAM222A, ARL5B, CDCA2, PLSCR1, HMGB3, PLAA, LOC112694756, EIF2S2, POU2F1, SNRPC, FANCM, ZNF430, SKA3, CEP120, ZC3H14, IL23A, TYROBP, PSMG2, NEIL3, MTHFD1, TOP1, MELK, PIGK, H3C7, KIF22, TIMM21, KIAA1143, PRC1, H2BC3, CENPN, FAM76B, H4C9, UPP1, TRAIP, RAB24, SHQ1, KDM4D, RBSN, STARD3NL, ALKBH6, TOMM34, EFCAB7, MRM2, CORO1A, TONSL, PSMC3, ZNF441, OXR1, ARRDC5, ECT2, TMPO, POLR3K, CUTA, WEE1, CDIN1, SMC3, E2F8, CRLF3, CC2D1A, EXO1, BUB3, TTC32, UFD1, CDC20, SLC25A3, ALDH16A1, RBM28, ZW10, C1QTNF5, FAM185A, ZNF417, H3C12, SLC37A2, ERFE, SRGAP2C, TROAP, IPO9, CENPW, TTF1, CCHCR1, C21orf58, CENPL, PIM1, POLR2K, CSTF1, XRCC3, DSCC1, FRG1, SHOX2, LUC7L2, MRPL13, TACC3, RPP30, PHRF1, GON7, MCM6, CDK1, TPRA1, HCST, YTHDF1, ANKRD49, CDC6, PRADC1, LY6G5B, CENPS, POLD3, SRGAP2B, C2CD4A, MNS1, NUDT15, VPS13C, SYNE4, SPAG5, CTDSPL2, KIF14, VAPB, ZNF85, RFWD3, PANX1, DDX10, KIAA0825, POU5F1, NFATC2IP, SLBP, RASAL2, ZNF214, TRMT61B, DEK, TP53BP1, RPA1, NFKBID, CCDC107, SACK1D, MRPL17, ZNF184, LMF2, GINS1, CLDN25, RUMY1, TAF11, TFDP1, RAD9B, UBR7, ATAD3A, THOC2, PBK, ZNF701, DHX15, GPHN, SULT1A3, MFAP1, CDC25A, TMEM245, RECQL4, BOLA2, SNIP1, RACGAP1, RNF225, LSM4, PRPF40A, MCM8, NOL8, ERP29, ZNFX1, HASPIN, COP1, BARD1, SYNGAP1, DNMT3B, H4C3, BLM, LMNB1, CA9, RAB8A, GINS3, TUSC2, TRIM37, CKAP2L, ZNF443, STAG1, CWC15, TP53, IKBIP, SULT1A4, APRT, ZNF138, CCNE1, DCTN5, RAD51, CEP43, DNAJA3, CTSV, POLR1E, NPM1, RFC2, TK1, TLE4, CD68, RHEBL1, SINHCAF, HMX2, POLD1, SGO1, KMT2D, CEP192, ZNF45, IER5L, FANCE, CKAP5, H2AC15, SFXN5, SRSF11, SMC4, ESPL1, HINT3, MRPL37, KBTBD6, APAF1, MDN1, ORC3, SNRPA, CNOT9, REXO5, TNPO2, NCAPG, USP37, KPNB1, RHNO1, MAGOHB, MRE11, DCLRE1B, RO60, HAUS6, GATAD2A, TMEM230, HTD2, TICRR, PABIR3, RFC4, FBXO4, CENPP, SWSAP1, IRF3, GINS2, CIC, GLO1, SRSF2, PYCR3, POLQ, RPAIN, PPIL3, H1-6, MIS18BP1, SUCLG1, SKA1, CLK2, NUP205, INIP, FIGN, RAD52, KAZALD1, SIRT1, ORC2, BLOC1S1, CEP295, KLHL12, H2AC8, PPWD1, RNF41, LRRC14, GINS4, SLX1A, RDH5, OIP5, SNX1, H4C14, ZBED11, AEN, ZNF358, ALG10, SLC33A2, HJURP, TEX14, FAM76A, TTF2, SDF2L1, POLE3, RIC8B, DCK, SMG9, AIRIM, ZNF789, C12orf75, RIBC1, AKR1B1, SYNGR4, STARD6, LIN52, DNAH6, PABIR2, LRRC57, RAD18, E2F2, TPM3, TMEM97, CEP44, PLIN5, SETD5, GSTCD, H2BC15, YME1L1, CWF19L1, MAD2L1, NSD2, H4C6, PITPNM1, ZGRF1, PCNA, SECISBP2, RPGRIP1, DDAH2, LRRC28, TTC33, FAM111B, GBA1, LRRC49, SCLT1, KIF24, H2BC11, THEM6, PARD6B, PIP4P1, ANAPC15, KPNA2, TTC23, NFX1, RPUSD1, MTRF1L, CDK5RAP1, AP4M1, PRKDC, CORO7-PAM16, CPOX, NUP42, RPS16, IER5, ATAD3B, TIMM23, LIPT2, ZRANB3, FBXL20, NDC80, NSUN6, TMEM116, CENPO, PINLYP, VRK1, UHRF1, YEATS4, PPP2R3B, H2BC9, PNP, RFX1, LRRC45, H3C8, RPL4, INTS12, RTKN2, ZNF813, TCF19, HNRNPA0, NEU1, TRMT6, HAUS2, APOBEC3B, CMC2, AATF, PUM2, ITPRIPL1, NUPR2, FIRRM, SAE1, MGME1, SF3A2, PPIG, FBXO5, VCPKMT, C6orf47, CDNF, PSMC3IP, H2BC17, UNG, RAD21, RPS29, CDC7, CYB5R5, PNO1, PCNT, XTBD1, INTS7, SUPT5H, THAP11, EIF2AK3, PURG, HAT1, CCNB1, ZNF530, LNPK, ZSWIM9, RTTN, DDX11, BTBD10, KNL1, MSH5, NDOR1, ADAM15, INCENP, H2AC18, TBC1D31, RPS20, ING2, DUSP15, AARS2, MATCAP2, CLIC1, PCLAF, XRCC2, APLF, TTC12, TCP1, NCAPH, CHEK1, CKS2, SPRY4, AKAP7, TRIM59, GORASP2, MSH2, DIDO1, ALYREF, ZNF66, WRAP53, CEP55, H2BC13, CTCF, CATSPERE, CEP57, H3C6, LIN9, SLC9A5, CENPB, COG1, MCM3, GABPB2, ACTA2, GPANK1, FERRY3, FBXO8, MIS18A, ZNF684, CHAF1A, HAUS3, METTL4, GFUS, ZNF100, DHFR, ZNF785, ATR, RNASEH2B, FANCC, CSTF2T, RARS2, MRPL57, NUSAP1, SMYD4, TCOF1, PEX19, SS18L2, NEMP1, CHAF1B, H3C2, FANCI, RCC1, ADAT2, SLC35A3, DGCR8, H4C13, BRIP1, OBI1, H3C4, UBXN11, CIAO2A, UBE3D, CFAP77, ACTL6A, MCM4, APEX1, ABCB6, SLC25A14, CNPY3, CCNG2, ARHGAP35, SPDL1, RANBP3, ETFDH, S100A1, NCAPD2, ATP5MF-PTCD1, HNRNPUL1, EIF3F, CENPQ, SUV39H2, NOP58, BCL2L12, HNRNPA1, TMEM258, DCLRE1A, C9orf43, STK4, CATSPERH, BRCA1, PHF1, IFI35, KIF2A, AVL9, NET1, H3C14, DNALI1, PNRC2, TUBAL3, BICRA, C10orf88, IER2, PPID, PAQR4, METTL18, SREK1IP1, CHERP, C9orf40, SLC25A40, RUMY2, HSPA1B, CCDC18, KLHDC1, LIN54, HLTF, MRPL55, STIL, EXOSC8, LSM3, KHK, FBF1, DPYSL2, CMSS1, METTL15, ZNF653, GET3, SEC22C, ZNF888, TCERG1, UCHL5, H2BC8, DUX4, SKP2, MZT2A, LRRC40, FCHSD2, FBXO48, RTEL1, APOM, STX10, PGP, RBBP4, AHCTF1, RIF1, SMTNL1, FLAD1, H2AC7, CENPX, H2AC4, FKBP5, CCDC34, NIF3L1, CCNP, TUBA1B, LSM14B, METTL2A, NOLC1, SIVA1, MMS22L, CCNB2, PXMP2, ARHGEF39, ZYG11A, ITGB3BP, WDR90, LRRC24, M6PR, ARL6IP1, DDX19B, BUB1B, E4F1, VPS35, VRK3, QPCTL, MORN3, LARP7, TEDC1, NPAS4, DDX24, RNPS1, DIP2A, CDC25B, THAP10, H2AZ1, UBE2C, TTC9B, NUP37, C5orf24, TEDC2, POLN, RAD51C, TDP1, GPR19, CDS2, RAD54B, ERI2, AIPL1, ZDHHC12, H2AC12, ALG10B, ASH2L, GOLT1B, ACAD9, NDUFS1, EXOSC6, HMGN2, MCM2, CCDC77, DMTF1, TERF1, TMEM129, POLA1, H2BC14, MPDU1, AURKA, SRSF1, CLDN9, C16orf86, EFCAB11, RBL1, COPRS, CDC25C, RUMY3, C19orf73, CRIP1, TNPO1, C5orf34, UBE2T, CWF19L2, DZIP3, CENPE, SNX5, RMDN3, CTXN2, EXOC4, MRPL51, POC1A, C12orf60, L3MBTL2, CEP78, RPL27A, NADK2, C1orf159, NUP93, RSRC1, FANCD2, OSGEP, SMPD4, SLC25A36, MCM5, DIMT1, C1QTNF6, GGH, CDKN2D, H2AC14, IQGAP3, SGO2, TTC21B, PCGF2

Column: 41375_2024_2357_MOESM4_ESM.xlsx-Fig_7A_S8A_targets_ChIPatlas-Unnamed_4
Genes (976): NUP153, MTBP, ANLN, RDM1, PPP1CA, E2F8, SPDL1, TNPO2, HAUS3, TMEM139, CC2D1A, DNAJB14, DNAJB11, KPNA3, MYBL1, NUDCD2, RPS20, OASL, TCF19, TBCCD1, KIF22, NCAPG, RANBP3, H4C9, SGO1, CHCHD4, ZSCAN10, ARL5B, FAM229B, BRD8, SLBP, POLQ, MROH8, KBTBD6, FKBP15, TEDC2, EXOC8, MRPL13, RNF141, ANP32E, SYNGR1, FIP1L1, TNNC2, ING2, ATAD5, PARPBP, MVP, HMBS, CRTC1, FOXH1, DEPDC5, SMC6, CEP112, SUGP2, NEMP1, CDC20, HNRNPUL1, DPAGT1, MAGOH, DNAAF2, MCM5, MAP3K7, MBD4, CEP192, RFWD3, H2AX, E2F1, H2BC11, CDC25C, CDC6, RNASEH2B, POLE3, MCM8, ANKLE1, RBFA, MRPL27, KIF24, RAPGEF6, NOLC1, NDUFB8, WDR62, SSPN, ELOVL1, CENPU, CCHCR1, MCM7, CLASP1, ARHGEF39, TRIP13, DLGAP5, H2BC18, PTH2, POM121, ACD, MASTL, ZMYM1, C1QTNF5, H3C3, NR1H2, TECPR2, HABP4, TMEM143, PALB2, ANAPC15, KIF11, SUV39H1, TRMT2A, SPG7, HEXB, CCP110, RPA2, IFT80, CDCA3, CENPN, GSTT2, TNKS, BAHCC1, TICRR, RIBC1, CLCC1, RAD51, VPS36, ERI2, YBX2, SPC25, VPS35, ARHGDIA, H2BC3, FAAP24, CD2BP2, CPAP, ELOF1, NSUN6, CENPH, ARRDC5, VRK1, PASK, H2AC7, MGME1, INIP, DCK, PSMC4, KRI1, MAP4K1, SOCS4, CNTRL, RRS1, ARHGAP11A, TIMELESS, ERCC6L, RRM2, HROB, PPIL1, KIF20B, TROAP, NKX2-6, H3C2, MSMO1, ISCU, EXO1, SHCBP1, PTRHD1, RAB8A, IL9R, SLF1, SHC1, TUBA1B, FASTKD3, CCNB1, CIP2A, HNRNPA0, CCDC25, SLC31A1, FAIM, NUCKS1, RPS29, RAB24, TMEM79, ALYREF, CCDC18, GEN1, CDT1, ZGRF1, NDUFS8, MRPL51, CSNK2B, CENPO, RPN2, HELQ, HERC4, USP5, RTEL1, RAD54B, MNS1, NUP214, CGAS, WDR90, ZNRD2, DTL, REXO5, YEATS4, IQGAP3, MARS2, PRKDC, NUBP1, SHMT1, CHAF1A, INCENP, SARS2, PCNA, WDR76, PRC1, NPB, DNMT1, CLSPN, GTF2B, ZFAND2A, CEP295, CDCA8, H1-2, COX8A, PRPF40A, BRCA1, CDK5RAP2, BUB1B, RHNO1, GTPBP1, CKAP2L, CCDC32, TUBB, PARS2, RTKN2, ZW10, HMMR, SKA1, OIP5, ZSWIM9, LTBP3, PRRT2, FANCI, H4C4, GTSE1, POLE, CRYBG1, XRCC6, MATN3, LAMTOR1, PPP1R16A, WDR89, MXD3, HNRNPA3, KNL1, NUP85, TULP3, SMG5, RETREG3, PPP1CC, EXOSC2, CCDC107, DEK, TIAL1, FAM53C, RANBP1, MUTYH, AAAS, CENPE, KNSTRN, TRIP4, PCLAF, SIVA1, UMAD1, HIF1AN, BTBD8, RPUSD1, TMEM129, MTRR, RPLP2, TUBGCP6, MAMSTR, TATDN3, FKBP3, FADD, GNB3, MSH5, HAT1, TMPO, SELENOH, DCLRE1B, PPIL4, KATNB1, TEDC1, KNTC1, PLK1, EXOSC6, RAD51AP1, PKN3, CNOT9, SAXO6, SRPRA, EHMT1, LMNB2, H1-1, MIS18A, RFC1, H3C14, POLD1, PPIH, KIF15, CDC34, TOPBP1, NCLN, H2BC15, AACS, KIF2C, ERG28, H3C11, TFB1M, LRRC45, PABIR3, UPF3A, PPP1R12B, YWHAE, TCP1, ABCB6, ALDOA, EHBP1L1, E2F2, KCTD9, H2AC12, EIF4A1, GAS2, UGP2, TUBE1, FOXRED1, NUTF2, TRA2A, CASP3, POLN, METTL15, CXXC1, PIGM, RAB5C, RPP30, TMUB2, DEPDC1B, ORC6, RPA3, PKNOX1, ADHFE1, CDKN2D, EIF2S2, ATR, CEP55, APRT, AIDA, PIDD1, RANGAP1, SEC11C, SLC37A2, LRR1, FAM135A, APOM, RAB35, HYAL3, PNLDC1, CEP72, ALAD, TMX2, RAD50, TXN2, PBK, SHFL, ARMC6, ADSS2, BROX, FHOD1, TACC3, CCDC15, KIF18B, HSPA1L, SART3, TUBG1, ZAR1L, ZBTB4, CZIB, PPAN, GEMIN6, MSH6, PRIM2, PIM1, NOL8, SNRNP48, SNAPC5, FANCF, TCIRG1, H3C8, COXFA4L2, N4BP2L2, MIP, TTI1, EMC3, IER5L, APOO, POLR2M, H4C14, LSMEM2, PDZD11, SLFN14, MCM3, RNF168, RTTN, MED19, ALDH6A1, H4C6, SAE1, MED18, S1PR4, JOSD1, NEIL3, CEP128, CENPW, SMC1A, CENPK, CCNYL1, SPC24, NSMCE1, CENPP, BRCA2, MIS18BP1, RFC4, CLIC1, CCNF, SMPD4, RFC2, POLA1, ZWILCH, NUP50, TLCD3B, AUNIP, NCAPD3, CENPQ, BORA, AIPL1, RPUSD2, VEGFB, H3C1, LRRC14, RPRD1B, UBR4, ALKBH5, SCFD2, TXNDC11, CSE1L, DHX9, OPA3, RAD51B, NADK2, METTL4, NBR1, RACGAP1, H2BC7, ASPM, INTS7, CATSPERH, FEN1, CENPS, IER2, SERBP1, SPRTN, METTL18, CBX5, GINS2, ERI1, FANCC, GINS4, H1-5, STARD6, UTP23, CCDC150, XPO5, SMC4, EFCAB11, PFAS, GFY, P2RX3, UPF1, PEX19, GZF1, NOP58, PTPN21, UQCR11, TMEM258, NUP107, RLBP1, SAPCD2, HIKESHI, NUP160, PAQR4, NUSAP1, STIL, LARP7, TYW1, KIF13B, AURKB, MRPL32, CEP57, CRIP1, SNX5, MYC, DSN1, KPNA1, POLE2, GABPB2, ARL6IP6, PDS5B, SLC33A2, RUMY1, MOSPD2, TMEM125, ZFYVE26, RAD9A, RWDD2B, TTF2, RPL3, PRCP, CTC1, TRIR, H4C1, PRR5L, GOLT1B, EME1, NUF2, GDE1, PRPF38A, TFDP1, TOP2A, SAC3D1, PCNT, SRRM1, TCEA1, MAD2L1, LIG1, STMN1, XRCC2, KIFC1, ARID3B, XRCC1, CDC7, FAM89B, SMYD4, RASAL2, NUP155, CSRP1, LMNB1, NDC80, STN1, KIF4A, CDC25A, MPDU1, MRPL18, PAICS, CCSAP, TRMT6, MCPH1, RFX1, PIMREG, RAB3GAP2, DERL2, KIF16B, AP4B1, DCTN5, TDP1, CASP8AP2, H2AZ2, ETAA1, H2AC11, HSPA1A, CDCA7, H2AC4, PARP4, LSM2, CDKN3, RECQL4, RNF26, MRNIP, TMEM43, CHERP, ALG8, TRAPPC9, PLAA, DDIAS, TTC24, UBXN6, KREMEN2, GNG13, CCNA2, STMN3, GINS3, FANCD2, BRIP1, POLR2A, MLX, TMCO1, CENPA, ANAPC11, RAC3, UHRF1, CRLF3, H2AC15, MED9, NASP, SLC9A5, FAM76B, OARD1, LRRC49, RECQL, NEK2, MND1, PRIMPOL, CCNG2, FLAD1, CNOT6, HAUS4, DESI1, BABAM1, DBF4, PMF1, PPWD1, CHEK2, RPA1, COMMD9, SNRNP25, PDSS1, DIAPH3, P4HB, UBAP2, RAD21, MDC1, KATNAL2, MAZ, CDCA5, MRPS18C, LSM3, TUBD1, TPRA1, BRD9, UCHL5, TTC32, VARS1, HELLS, CLDN25, MYBL2, RAMAC, BRIX1, FANCA, STK35, CASP2, HMGB1, FOXN2, VPS51, CKS1B, KAT5, WWOX, PARD6A, LRRC51, H3C7, CKAP5, POC1A, PIAS1, SLC35G3, RPS6KB1, MTFR2, GLE1, ALG10B, HLTF, PPP1R7, H3C4, FBXW4, H2BC8, DCP2, CDK1, GMNN, GET3, FOXM1, HMGB2, PEX12, WDPCP, PARK7, GPANK1, ANGPTL6, HMGXB4, UTP3, NUP133, RO60, HNRNPA2B1, PRELID1, UBALD2, HEXIM2, KIF23, MYO9B, FBXO5, G6PC2, PPAT, FKBP8, SRGAP2, FBXO48, FAM111A, STAG1, INTS3, SH3GL1, DIMT1, NCAPG2, THAP11, PXMP2, H4C11, PRELID3B, TUBAL3, TOMM7, ABHD10, TTLL5, RCC1, NUDT2, ESPL1, MCM2, RBM6, H4C12, H4C8, BTBD10, CBX3, ORC1, ZC3H8, LTN1, C2CD5, SMCR8, NET1, ENY2, TK1, FIGNL1, TPX2, FANCM, TMED5, NSL1, H2AC18, EIF3K, MCM6, MSH2, BARD1, WEE1, COG6, BUB1, TOE1, ALMS1, FKBP5, RBM15, H4C2, CHEK1, WDHD1, GREB1, POLA2, HAUS5, DDX11, IFRD2, MCM4, SYTL3, MRPL12, IFT122, CDKN2A, CCM2, MMUT, IFT27, RPL4, LIN9, SHMT2, SACK1D, RIPK1, CKAP2, PITPNB, PDK4, TRAIP, SSRP1, TMEM63B, TCF3, MTHFD1, IWS1, ARHGAP19, USP37, AXDND1, FAM110A, OSCP1, DSCC1, SLC25A10, ATP5F1E, RMI2, TENT5B, CEP135, HINFP, CTCF, NDC1, SRSF10, TMEM230, HDGFL2, UBE2S, SUZ12, H3C13, GZMM, ATAD2, CIT, HSCB, SYNGR4, GNB1L, NFATC2IP, FANCL, RAD54L, HSPA8, H2AC8, SRSF1, UBE2T, HNRNPA1, SKA3, HDAC10, RFC3, NXT1, LY6G5B, PSMC3IP, H1-3, CENPI, TTK, NUDCD1, ZNHIT3, LSM8, CHTF18, H2AZ1, ENKD1, MRPL57, HAUS6, CCDC14, AHCTF1, AP4M1, LSM5, OBI1, ZFPL1, TMEM170A, TBC1D31, DHX36, SNX15, RSL1D1, GINS1, EZH2, TOP1, HAUS8, DUT, KXD1, WDR45B, SEC31B, CMC2, PABIR2, PPP1R35, MZT1, HNRNPAB, MMS22L, CENPX, TCOF1, POLD3, PMS2, ASF1B, SMCO1, TNFRSF9, RSRC2, FANCB, CENPF, HSP90AA1, SMC2, NFYA, AIMP2, MTO1, IPO11, ASMT, PSMA2, CINP, MDH1, CDCA4, RBL1, ITPRIPL1, MKI67, DZIP3, TEX30, VPS26B, TIMM50, PINLYP, SBDS, POLH, BLM, MELK, PTMA, H2BC9, POU2F1, CMSS1, CENPT, XPC, H2AC19, HSPA14, TERF2, CCDC34, LIN52, RAD1, MRPL14, SLC25A22, COX7C, H3C15, IER5, STAT1, SASS6, CCNB2, HASPIN, KIF18A, FBXL20, TRIM27, WRAP53, MRPS12, CDCA2, POLE4, CDNF, DEPDC1, SLC25A40, VRK2, SLC75A1, POU5F1, MCRIP2, TEX14, ZCWPW1, ECT2, TRA2B, YME1L1, TCERG1, H2BC12, SETD5, NCAPD2, AFMID, PGK1, MCM10, MBD3, ARMC8, NAA80, RAD18, UBE2C, TXNL4A, HJURP, ATL3, MAP1A, E2F3, RNASEH2C, BIRC5, RFC5, RRM1, DBR1, PSTK, DGCR8, CTNNA3, MEPCE, RS1, ESCO2, TOP3A, KIF14, NTAQ1, TP53, CEP152, NCAPH, IL31RA, MTF2, NUDCD3, PRR14L, MIS12, KIF20A, SOX15, TOMT, NUP37
